Paper: PMC3532176
Gene lists read by software from the paper's tables and supplementary files (Rummagene). Names were converted to human gene symbols, whatever the organism studied; row order is not kept.

Column: 1471-2164-13-560-S3.xlsx-Trout-Gene_Symbol
Caption: similar – up or down - differential expression between at least 2 among the **3**  Additional file 3Orthologous trout and Xenopusgenes exhibiting a similar expression profile. For each OrthoMCL group of orthologous genes, corresponding RefSeq accession numbers and description are shown. Data from different species are displayed in separate datasheets  Click here for file
Genes (76): ABCA1, ADAM8, APLP1, APOO, ARF1, ATG4B, ATP4A, ATP6V0C, BAMBI, BCO1, BTG1, CDK10, CFB, CHAC1, CHD4, CHMP5, CWF19L1, DDX47, DDX6, DHRS3, DHX37, DPH5, DUS4L, EIF1B, FBXO9, GHR, GNAI1, GPR52, GRWD1, HMGB1, HSPA9, ID2, IFRD1, ITPR3, KAT7, KEAP1, KLF9, KRT8, LDLR, MAFB, MED10, MIF, MYH6, NIT2, NUCB2, OAZ1, OLFM2, PARP1, PDE9A, PDIA2, PECAM1, PGM1, PHPT1, POGLUT2, PSMD6, RAB1B, RAB31, RBM19, RFC5, RUNX3, SAT1, SMOX, SNX7, TCEA3, TCF23, THRB, TJP2, TNIP1, TRIO, TXNRD3, UFD1, USH1C, VRK1, VTA1, WBP2, WDR3
